Paper: PMC9523389
Gene lists read by software from the paper's tables and supplementary files (Rummagene). Names were converted to human gene symbols, whatever the organism studied; row order is not kept.

Column: main.nxml--Antigen
Caption: 8 TAA were unambiguously identified exclusively in HLA eluates from HCC tissues (Fig. 3C; **Table 3**)  Peptides derived from known tumour-associated antigens exclusively identified in HLA-I eluates from HCC tissues by unbiased MSGPC3IGF2BP3MAGEA1MAGEB2MAGEC1MAGEC2PNMA5SSX1
Genes (8): GPC3, IGF2BP3, MAGEA1, MAGEB2, MAGEC1, MAGEC2, PNMA5, SSX1
